Paper: PMC7160471
Source: Rummagene, which extracts columns of genes from supplementary tables. Genes are given as human symbols even where the study used another organism, and not in the table's order.

Column: EHF2-7-567-s001.doc-1-; EHF2-7-567-s001.doc-2-Unnamed_0
Caption: bridge to HTx was similar in the EVR and CNI groups (Supporting Information, Table **S1**)  Table S1. Hemodynamic characteristics pre‐HTx at rest. Values are presented as mean ± SD. Table S2. (A) Hemodynamic characteristics for the EVR and CNI group at rest and (B) at 4‐min exercise at weeks 7‐11 and at 12 and 36 months post‐HTx. Values are presented as mean. Comparisons were performed between the two treatment groups (EVR and CNI) at the different time points  Click here for additional data file
Genes (6): AQP1, HR, NDUFB6, PVR, SGSM3, WBP2NL
